Paper: PMC10618505
Source: Rummagene, which extracts columns of genes from supplementary tables. Genes are given as human symbols even where the study used another organism, and not in the table's order.

Column: mmc1.docx-1-Genes
Caption: Multimedia component 1
Genes (5): PTGIR INHBA CD55 CDKN1A KCNJ2
